Paper: PMC9934631 (part 1 of 4)
Gene lists read by software from the paper's tables and supplementary files (Rummagene). Names were converted to human gene symbols, whatever the organism studied; row order is not kept.

Column: media-19.xlsx-res_eQTLgtxCheck_DRAFT2lesscols-gene
Caption: caQTL-GWAS pairs and 1,189 eGene-GWAS pairs were unique to stimulated conditions (Fig. 5C, table S18–**19**)
Genes (204): NCKIPSD, STN1, VPS11, HGH1, WDR6, HAUS4, H2AC13, MTCH2, PCCB, ATF6B, PRKD2, DNAH7, NPC1, HEATR3, PILRA, PM20D1, TMOD3, AS3MT, PDHB, MAPKAPK5, NSF, STK4, GREB1L, XKR9, TTC38, SND1, PRMT7, ANKRD45, SHTN1, SRA1, CCDC32, CTSF, IHO1, FADS1, RAET1E, MAP7D2, WASHC3, TUBA1C, TLCD3B, GUK1, UBE2L3, ARHGAP27, BCLAF3, LACTB2, SPIRE2, MARK1, RAB39B, MAEL, TRAPPC2, PKDREJ, KANSL1, NPIPA5, FAM53A, CCDC116, NUDT14, CEBPZ, NMB, ZNHIT3, DPYSL5, PPFIA1, TRIOBP, PLEKHA7, ERO1B, PIP4K2A, SLC47A1, GRAMD4, DOCK9, ZFAND2A, ASB16, OGFOD2, H4C8, TEF, TRIM37, RBM39, DCBLD2, NAT8, DAG1, ORMDL1, NPIPA3, MECR, CAPN3, ZSCAN26, LARS1, ASNSD1, BDNF, ZSCAN21, SLC9A8, ANKRD44, NAGA, EIF3CL, GATB, WFIKKN1, SNRNP25, PILRB, C16orf96, HYAL3, SRR, P4HTM, ARPC2, KCNJ12, NUP160, SLIT1, MEGF9, PRSS55, RBM6, KANSL3, WRAP73, DISP2, SLC22A5, GRK4, SLC35G6, NUAK1, STRN, KHK, TET2, RNASEH2C, PLXND1, FNIP2, NDUFAF2, TBCK, TMEM258, PYROXD2, UQCC1, TP73, RAB2B, MCM6, ACTR1A, ERBB3, ARL17A, TSPAN10, CGREF1, ENO4, YJEFN3, CAMK2N2, YDJC, CNTLN, RNF123, L3HYPDH, EIF4EBP3, ZNF786, RBM23, SPPL3, RITA1, FANCA, NPIPA2, TSC22D4, CENPW, LRRC37A2, TMEM116, ASIC3, ZNF507, EIF2AK3, IL6ST, KHNYN, DCAKD, NMRAL1, F8A1, CYP2D6, CDIP1, ABHD12, SMIM19, EIF3C, GAB2, SPRED2, IGSF9B, RPS26, RFT1, TBC1D2, FADS3, SLC26A7, TMED5, PPP1R21, TRMT61B, LRRC37A, MSH3, PLEKHG3, LMF1, C15orf40, RPS6KB2, DCAF16, TRIM32, FLNB, WRN, FRAT1, TMEM98, SLC60A2, ST7L, WBP2NL, NAPG, DHX58, CLPX, ZSCAN12, CHRNB1, TMLHE, F8A2, IFITM3, ARL3, VARS2, RAB29, MAPK3, CPNE1, NAAA, LACTB, RAET1G

Column: media-15.xlsx-A_TFBS_enrich_WNT3A_rcaPeaks-TFname; media-15.xlsx-B_TFBS_enrich_CHIR_rcaPeaks-TFname; media-3.xlsx-A_WNT3A_vs_Vehicle-TFname; media-3.xlsx-B_CHIR_vs_Vehicle-TFname
Caption: in specific transcription factor binding site (TFBS) motifs as compared to all other caPeaks (**table S15**)
Genes (590): ZBED1, SP1, MYC, HOXA5, PRRX1, FLI1, ZBTB26, SOX2, NFIL3, TFDP1, HESX1, MEF2A, SIX2, ZNF148, RBPJ, PITX1, ZBTB6, BHLHE23, ZNF707, ZBTB7C, BARX1, RXRB, SP9, HNF4A, ZNF669, FIGLA, EBF1, CEBPG, ZNF343, HOXA7, FOXA1, HOXB8, LHX5, SRY, JUN, ELK3, SOHLH2, NFKB2, ZNF317, PHOX2B, SCRT1, TBX20, GSX2, GCM1, POU4F2, ZNF530, BATF, HSF4, KLF1, MAZ, OTX2, ESR1, HOXD4, NR1D2, LHX2, ETV2, SP2, CEBPE, FOXD1, ASCL1, MYOD1, GATA5, ONECUT3, ZNF680, ZNF93, TCF21, ETV1, OSR1, EGR4, EHF, RFX2, SNAI3, ZNF410, ATF3, ELF3, ZNF675, NR3C1, NHLH1, EGR1, ZNF768, PBX3, NR2F2, DLX6, TEAD1, DMRTA1, SOX12, EGR3, RAX, SOX13, CUX2, FOXO6, IRF9, HES6, EN2, HOXC13, FOXK2, OVOL1, THRA, PKNOX1, NKX2-8, TFAP4, HOXD12, MSX1, TFAP2A, MEOX1, POU6F2, BHLHE22, BARHL2, HEY2, POU5F1, BNC2, ZNF140, SATB1, NR3C2, NFE2, TEAD3, KLF9, HEY1, NKX6-2, PAX1, ETV5, MTF1, POU3F2, HOXB5, MNX1, NR4A2, IRF8, LBX1, CEBPB, TFCP2, PAX6, HOXD9, ARGFX, HOXD11, FOXG1, ZNF701, ZNF143, MAFA, NFATC3, SPIC, TGIF2, PITX3, SNAI2, USF1, NR1I3, HOXA6, SOX15, HOXC8, LIN54, POU2F2, GLIS3, GSC2, TFAP2C, ZNF211, MLXIPL, CUX1, NKX6-3, HOXC4, LMX1A, HOXA10, CDX4, DUXA, HOXD3, CREB3L1, FOS, ETS1, KLF17, GBX1, HNF1B, GSC, FERD3L, BACH1, ZIC1, GBX2, NFIC, SOX21, EVX1, ZSCAN31, MITF, RREB1, ZNF8, MYB, MSX2, INSM1, TCF7L1, OSR2, HOXA2, ATF7, TWIST1, NHLH2, FOXA2, SCRT2, ZNF354A, ZKSCAN1, FOXP2, PPARG, TBX2, CREM, HOXC12, GCM2, RORC, SPIB, ZNF574, NFYA, ZBTB33, SMAD5, FOXC1, HOXC10, HOXC9, HOXB2, VENTX, HOXD8, FOXE1, ETS2, GLI3, MYF5, IRF3, ZNF684, FOXI1, CDX2, KLF4, TBX18, MAFF, DMRTC2, SP4, ZNF76, TBX19, ELF2, ZNF816, LBX2, ZNF708, TBR1, ZNF784, SMAD2, TEAD4, ZNF75D, SOX4, NFKB1, NR1I2, TP63, KLF11, SMAD3, ZBTB14, ZFP57, CREB1, HLF, ELK1, TFEC, PLAGL2, LHX9, NKX2-3, OVOL2, ZNF214, ETV4, PRRX2, MYBL2, KLF5, BHLHE41, TEAD2, PPARD, GRHL1, TFE3, JDP2, SP5, OLIG3, CREB3L4, ISX, ESRRA, POU3F4, KLF12, MAX, TBX3, RORA, TP53, TBX4, TGIF2LX, MEOX2, ZFP14, MSC, ZNF281, ALX3, TRPS1, PITX2, E2F1, ZNF341, RORB, FOXL1, NR5A1, BARX2, NFIX, ZKSCAN5, BACH2, TEF, MYBL1, OLIG2, USF2, GSX1, BCL6, TFEB, MGA, DUX4, SOX10, RFX1, ZFP42, ZNF24, GLIS2, CREB3, BATF3, POU6F1, TCF7, OLIG1, RFX5, EMX2, POU3F1, POU4F3, ZNF582, FOXK1, DMRT3, HOXB4, FOXC2, NR4A1, SRF, RARB, PATZ1, NFIA, ELF1, SOX9, EBF3, ZNF549, MYF6, FOXF2, GATA6, PAX4, HINFP, BSX, ONECUT1, ZNF416, STAT1, CTCF, ZNF740, ZKSCAN3, HOXB9, IRF6, PLAG1, EMX1, SIX1, CTCFL, RELA, GFI1, NEUROG1, PAX2, YY2, HIC2, NR2C1, SP8, JUND, EOMES, ZNF263, PROX1, SPDEF, GATA1, PBX2, REL, CEBPD, NFYC, NEUROD1, MIXL1, HES1, FOXO4, TCF3, RAX2, JUNB, ELF4, ESX1, ZNF528, NKX2-4, TLX2, ARNT2, IKZF1, BHLHE40, GATA2, RFX4, MYOG, TCFL5, ZNF189, POU5F1B, CEBPA, TFAP2E, ZNF384, ZNF136, ZNF354C, PROP1, KLF16, ZBTB12, E2F2, MAF, IRF7, RARA, ZNF667, ZNF460, HOXB7, FOSL1, DBP, TFAP2B, RHOXF1, HNF1A, VAX2, ONECUT2, FOXA3, TGIF1, ATF4, ZSCAN29, SREBF1, GATA4, PBX1, EVX2, KLF10, HOXC11, HNF4G, MEF2C, POU4F1, ZIC4, MZF1, E2F8, TCF4, BHLHA15, HAND2, CLOCK, NFIB, POU2F1, DPRX, EGR2, ATOH7, MSANTD3, MXI1, KLF15, IRF2, POU1F1, ZNF652, MLX, MEIS2, NR2F1, SP3, ESR2, SOX14, ATF6, THRB, NKX2-5, TBXT, FEV, ZNF382, ZSCAN4, ZBTB32, E2F6, KLF3, KLF14, LMX1B, THAP1, ZBTB18, MNT, E2F7, ZNF418, FOXD3, IRF4, ZIM3, SHOX, PAX9, GABPA, TBX21, ETV6, NR2F6, ESRRB, TBP, MEF2D, NKX6-1, FOXN3, ZNF274, VSX1, HIF1A, FOXD2, NFATC4, IRF5, NKX2-2, GLIS1, VAX1, FOXP1, DMRTA2, RUNX3, CDX1, ZBTB7B, POU2F3, TCF7L2, SNAI1, TGIF2LY, ZNF135, ZBTB7A, PAX5, NOTO, RARG, HOXA1, TP73, ZNF454, VEZF1, RFX3, TCF12, RXRG, VSX2, NRL, ZIC5, FOXH1, HSF2, NR6A1, ZNF85, ZEB1, UNCX, HOXA9, TBX5, MEF2B, SREBF2, E2F3, XBP1, SOX8, MEIS3, REST, HSF1, PDX1, RELB, PKNOX2, NR2C2, HOXB3, DRGX, BCL6B, KLF7, HES2, HOXB13, GRHL2, ETV3, HMBOX1, POU3F3, ZNF610, ERF, ZNF331, MYCN, ZNF682, PAX3, ZNF692, ETV7, EN1, ISL2, NEUROG2, HOXD10, STAT3, MEIS1, RFX7, GMEB2, NFYB, KLF6, ZNF324, FOXB1, ZNF449, HES5, ZBED2, BARHL1, DLX1, E2F4, NR1D1, FOXP3, FOSL2, TBX15, KLF13, ATF2, RUNX2, MAFK, SOX18, OTX1, PRDM1, ZNF16, ZNF320, ELK4, HES7, HOXA4, PRDM9, KLF2, TBX1, PHOX2A, ZNF257, HOXB6, ZNF282, ZNF417, LHX6

Column: media-11.xlsx-A_Vehicle-gene_id
Caption: number of eQTL pairs = 2,025 Vehicle; 2,075 WNT3A; 1,961 CHIR (Fig. 3C–D, tables S10–**11**)
Genes (1502): EIF3C, CGREF1, MRPL51, SCAMP5, ATG7, DHFR, DNAH5, BRK1, RCBTB1, ARAP1, NAAA, CCDC74A, RSAD1, NAT8, CHRNA5, GAL3ST2, FPGT-TNNI3K, LRWD1, DSCAM, OSBPL3, C2CD4A, PIK3C3, SEPTIN2, NLRP2, TBC1D32, DDTL, CLCN5, RNF166, C1orf50, TMEM170A, SPATA6, SLC35C1, CCDC18, DPYSL5, GSTM1, LOC105379199, BAG5, KIAA1755, PCDHA11, SCML1, NT5M, ZNF10, SPAG1, OGFOD2, ITPA, ASPHD2, SPRYD3, HEATR3, ZNF669, ING5, RDM1, ZFAND2A, DDT, WDR91, PSTPIP2, NOTCH2NLR, ERGIC1, GMIP, CCDC171, NDUFA6, HEXD, DNAJB4, PPCDC, TUBGCP2, GSN, CROCC, RHPN1, PCCB, SMAD9, IQCN, TMEM230, CNMD, CHMP3, NPIPA8, RNF6, BPHL, KCNIP1, SCP2, C12orf43, SRR, SLC35A5, MOB3C, EXOSC6, IHO1, SAXO2, RNASEH2C, STARD7, TOR3A, PPIL2, SYCE3, XAF1, ZNF155, UPP1, ACER2, CLHC1, TRMT2B, CCDC34, LZTR1, NARS2, BLVRB, TMEM98, UGGT2, AHR, PNPLA7, MAML2, MTG1, ANXA5, FAM135B, THSD1, MDH2, A3GALT2, ABCA3, TENT4B, ABCB4, ARL3, BEND6, ASCL5, ITGB3BP, ULBP3, ETFDH, VAPB, CADPS, SYTL2, MAPK3, KLRB1, TAS2R43, TBCA, RPS23, ZNRF2, APTX, IL17RD, VIRMA, KCNJ6, TMPRSS11A, KCNN3, CLN5, C19orf53, PIGB, APOL4, MLC1, GLE1, LRRCC1, PILRA, SNRNP25, GCNT2, VN1R1, RPL36AL, BCAS1, DHX58, SVBP, CA12, STK32C, FDXACB1, RPL17-C18orf32, HDGFL3, SLC9A3, MRPL28, SPDYE5, SLC13A5, TRIP4, PPIE, HELB, CASP9, TMEM187, ZNF808, MCCC1, MRPS21, ACYP2, PM20D2, DDX11, INTS1, SLC38A7, CCDC154, ZNF391, TAF1A, NNT, APIP, POLD4, TMPRSS7, CTC1, MRPS10, PIP4K2A, NME1-NME2, ATP23, TOGARAM2, LDAH, C11orf87, SMIM3, MTHFD1, SIPA1, RPAP1, APMAP, MTUS1, SFXN4, NCK2, ESCO1, RIBC2, NUDT15, LSM6, CFAP126, SNX22, CAT, MEGF11, SRA1, CC2D2B, KRABD5, ADPGK, PILRB, CYP2D6, KHK, HS3ST5, AGA, NBPF3, ERC2, ALS2, PGM2, CHL1, TMEM218, SIRAL2, ENTPD1, SMARCE1, ARPC5L, ZNF25, KANTR, LHFPL5, SLC25A51, MATN2, GOLGA8T, NAA80, SELENOF, GNRHR, SND1, CREG1, ZNF232, PROM1, PLEKHA1, TCTN3, CENPU, TXNRD3, SMKR1, ZNF554, SLC35A4, SHROOM4, AHI1, SPSB2, FAM114A1, STK39, THAP5, MMUT, PRH1, GPSM2, DPYSL4, PEX6, SCAPER, KIAA0825, TBC1D3L, GNG12, C4orf54, MPP2, C8orf88, SLC28A2, AHSA1, H1-3, SLC26A11, OTUB2, TYMP, ATP1B1, ST7L, ANAPC13, OAS3, VTI1B, ANKRD24, MTIF3, MZT2A, MRPL42, RGPD8, SRP14, KDSR, CISD1, PARP9, CLDN12, NUDT2, SHC2, MAP3K6, NTPCR, GTF2H2, SIGIRR, WFIKKN1, LIPT1, MFAP3L, MT1E, ALKBH3, AP4B1, MRI1, TK2, CNOT9, SETDB2, STYXL1, CKMT1B, HGH1, ZMYND15, ZNF568, COL16A1, AP3M2, UTP18, CHN1, THEM4, PM20D1, ATG10, DCAKD, TSC22D4, TOMM7, C1QTNF12, DPY19L2, MRPL23, DMAP1, CEP162, NTF3, TTC12, GFOD2, ADH1A, CCDC82, GRAMD1C, SYT14, PCDHB11, GRK3, FNTA, CKAP2, COLEC11, PCDHGA6, PHKA1, WASHC3, SLC25A39, DCAF16, RAB17, SAP130, MPPE1, FLOT1, SGSM2, TLCD5, USP18, INPP4B, PNP, FHAD1, EMC1, CSGALNACT2, TES, CCDC175, GPR173, TCTN2, CMTM3, FRAT1, NRBP1, TMEM220, STRN, MCF2L2, SYN3, BAK1, IRAK1BP1, SLC30A5, RPL29, GSTM4, NAA16, CDHR5, H6PD, STX17, FAM194C, THBS2, SLC45A1, SHISA4, ZNF525, MRPS7, CDC7, AS3MT, SORBS2, RHPN2, TMLHE, PTMS, CATSPER2, RABEP1, PRDX5, UBXN2B, SLC15A4, CLTRN, P2RX6, NT5C1A, ZNF484, PWP2, BST2, MUL1, CCDC184, ABCD4, NPR2, RBM6, SCFD2, PHPT1, IFITM3, KTN1, TIMCC, NPRL3, TPST2, ZDHHC15, MICA, POLR1H, PPFIA2, CCDC163, TMEM243, MICB, EVI5, MRPL39, HYCC1, FAM227A, PTGIS, MMACHC, FGF1, LYNX1, PSMD5, FAT2, ST8SIA3, EIF2AK1, TBC1D5, CCR1, FECH, ZNF736, ZFHX3, ACVR2A, LARS1, CDIP1, MEGF9, DRD2, GRPEL1, ZNF469, CLEC2D, STARD3, KCNK10, PIN4, GPATCH2L, ZNF675, CPNE1, GRK4, WDR18, HEBP2, SLC26A7, CAVIN1, EFHC2, HID1, ALDOC, GPX2, ERCC2, ATP6V1E2, HPCAL4, DHRS7, SKIC3, PDHX, PNRC2, XKR9, MGST2, SEC61A2, LRRIQ3, ZNG1A, RNF38, SUSD1, POLE4, MAPDA, WDR86, CIAO3, ASAH2, PCDHA9, CYP4F11, ZNF507, ABHD6, PERP, ZSWIM7, ARMC10, COG6, ST6GAL1, CPSF2, FLYWCH1, KDELR2, NME6, HYAL3, MAPT, LARS2, NPIPB9, SLC24A1, ZNF268, GPR180, TAFA1, PTCD1, SCN4B, TMEM80, SLC19A3, STAMBPL1, ACOX1, TRIM37, CCDC126, WASF1, CASP7, ZNF419, SLC51A, ULK4, APOBEC3F, ALG11, KANSL1, SLC35E4, DRC8, SPA17, DNTTIP1, DPYSL2, ERAP1, H4C2, MYO5C, OGDHL, HLA-A, CFAP263, ZNF425, CDC42EP5, SLC16A13, AP3B2, FAM3A, PDE2A, RTL10, SCG5, ARR3, GOLGA6L10, TIPRL, YBEY, SLC60A2, RNF19A, SPINK2, AP4M1, EFHB, ZNF793, SPMAP2L, HADHB, NEFH, PTK6, PCMTD1, PRIMPOL, LRRC37A2, PCNX1, MRPL30, STK36, ASNSD1, ATP10D, NCKIPSD, STK31, XAB2, SLC22A5, SNRPD2, RGS14, MXRA7, GNAL, DLD, ASB16, GSTP1, ALDH7A1, FAM221A, ZNF229, GALM, B3GNT7, COG4, DBX2, ARL17A, PXDNL, HDDC2, ZNF500, TRMT61B, ZNF682, FTSJ3, RTL8A, NR2E3, PLEKHA7, KBTBD7, ERAP2, SAP25, C9orf72, ZSCAN26, FADS1, ATF6B, NT5C3B, TSPAN10, NSD2, ATP6V0E2, ZNF223, LRRC19, NHLRC2, PTPRO, TOX2, LDAF1, STX3, HPCA, NOPCHAP1, CAMLG, ZSCAN1, SNAP29, LYG2, ACP6, SETD9, ACBD6, P3H3, TSPAN11, DYNC2I1, NOM1, C1R, PDCD6, LY6G5C, PNKD, SLC36A1, LGR4, TMBIM4, ERVV-1, CXCL16, FBXL3, CDO1, NUP42, U2AF1L4, ZNF266, TCEANC, TSPYL4, NIPSNAP3A, FUCA2, SDHA, IL17RC, SLC25A43, OMA1, CAST, UPK1B, EXOC3, ATP8A2, NDUFAF4, ARPC1B, TMPRSS11D, GAB2, ARHGAP27, ADAM15, HLA-G, CPT1B, POLR1D, PEX5, ANKRD18A, PTGR2, POP5, CHST9, TRPM7, CNTLN, DRAXIN, MTA3, DCAF4, PXDN, OGFOD3, RAB15, TRIM66, BCLAF3, LTBP1, RRH, DNAJC12, AXIN1, CCDC7, NPIPB11, GUF1, COA6, KCNK12, AKIRIN1, MTRF1L, SLC26A1, MBIP, SETD3, STAP2, LGALS1, AKAP3, CAB39L, ZNF253, GLG1, NPIPB13, LILRB3, AMH, MTRR, RGPD5, NMRK1, USP17L2, TSEN2, SLC35F5, FBXO28, FBXO39, ARPC2, PIR, IFT122, SMU1, GPR158, RBM43, ABCC8, F8A2, PSMC5, EPHB2, INO80B, CNKSR3, PSMB9, NSA2, SPATA6L, NPIPA5, C2orf72, TARS2, MFGE8, MISP3, SNRK, RPL7L1, ZNF257, GTF2H2C, ZNF514, BMAL1, ZNF493, ASB12, CRTAP, DOCK9, ERO1B, MYO1B, TSPAN33, IFT46, ACTR8, FBXO7, AKNAD1, RMI2, ZNF107, MRPL43, CDS2, ZNF304, HAPLN3, STUM, RBBP9, SLC24A2, PCDHB8, FYB2, HPF1, CCDC40, RBM44, SLC2A11, KNSTRN, SORCS1, LEPROT, LAP3, MMP23B, ATP10A, PCYOX1L, CTSK, CEP135, SLC25A15, MED25, SNX32, BTBD2, GABRA2, RGR, NUDT14, HPR, EFCAB13, NAPRT, POLI, POFUT3, SEMA3A, MED21, HAUS4, SLC18A3, OSBP2, NDUFAF1, RBM23, LONP2, CYB5R3, P4HTM, PGM1, PCSK1N, SPATA12, GYG1, TPGS2, ZNF83, ZSCAN21, LCA5L, SRP72, THNSL2, ZNF34, KLF15, TRAPPC2, CEP250, IFFO2, RBM15B, MAN2B1, DZIP1, FANCA, PROCA1, MFSD6, SLC5A6, ZNF483, MEGF10, NMRAL1, MANBAL, CCHCR1, GPR156, TNN, ZNF526, ADH5, MAP7D2, SESTD1, IGFBP4, CIRSR, CMTM1, RNH1, GRIN3B, TNFRSF17, ZDHHC7, LDB3, RFT1, SGIP1, CRYBB2, HIBCH, DARS2, C2CD4B, AQP11, HACD3, CRYZ, LRRC23, ZSCAN23, LRRC37A, NAGA, FAH, ZNF676, RAB2B, KCNJ12, CYP2E1, UFSP2, FHOD3, IFI27L2, INVS, TECTB, C6orf62, FOXRED1, TSPAN7, UBA6, TMED5, SUSD2, CCN2, RPS18, ZNF283, MECR, NOD1, THY1, VARS2, DAG1, SMIM26, GRHPR, NECTIN3, DDX3X, NPAS2, ADPRM, PCBP3, TAS2R19, ROPN1B, ELAC2, TMEM232, HLA-F, TYW1B, TMOD3, KCNU1, ADAM32, NQO2, WRAP73, IFIH1, NKAIN3, NPIPB6, CYRIA, RCVRN, CPSF1, CLPP, XRRA1, TNFRSF13C, PTAFR, MYLK4, POMZP3, HEPHL1, HFM1, IFT38, FASTKD4, SOHLH2, SLC37A4, FPGT, WBP2NL, S100A16, CHURC1, GDAP1, RAB9B, SLC1A6, DECR2, MAEL, ASF1A, GRIN2A, GET1, DUS3L, RBM47, TAS2R31, GOLGA8O, TP73, ALDH1L1, DNPH1, RAET1E, MTHFS, MYO15A, DNAH7, RHCG, RITA1, MC1R, GCDH, LACTB, ADH4, TMEM116, RPL12, XRCC1, H4C16, RTP5, CDH8, NUDT13, EBPL, AHCY, FAIM2, WIPI1, MOSPD2, VAT1L, MRPS9, SLFN5, MSH3, HRNR, DNAJC18, SLC5A9, COA7, GFM1, TEP1, TBKBP1, PCDHA13, RWDD2B, NACAD, TMTC1, RIPPLY2, C12orf57, RWDD2A, TIGD6, ZNF415, NOSTRIN, POLR1A, PLPP2, ERBB3, H4C8, ADGRG3, AFG2B, AK9, GABRB2, DDX51, TMEM17, CPT1C, ZSWIM5, TMED4, EIF3CL, ELP5, ZNF623, SH3PXD2B, F8A1, CCNB2, CARS2, NADSYN1, LINS1, GLIPR1L2, NPIPB12, L1CAM, RBM18, AMIGO1, LRP4, RIT1, ARL6IP5, CNTNAP3, BTN2A2, ANKRD54, CLN8, SPIRE2, OSGEP, UBR7, PRKD2, OTUD3, ACTR1A, MAP6D1, GAA, MYLK, FHOD1, ZNF132, SLC35F3, NEB, SH2D1A, NAPEPLD, ZFP30, NRCAM, BACE2, MCFD2, TRPM8, NSUN6, PIMREG, GSTT2B, PPDPF, NBPF26, QSOX2, ZNF534, FARP2, ITIH4, A1BG, NOMO3, ZNF696, SPATA20, GPR161, RAET1G, IP6K2, MYRFL, PNCK, ZNF763, MTPAP, CCDC25, ABCD1, NDUFA10, PPP1R14C, ERV3-1, ITGA6, ZNF71, RAD51C, SH2D1B, PTGR1, MTCH1, ZNF100, TRIOBP, TTC27, LONRF1, TBX15, ECT2L, EIF2A, COL5A3, RBL2, TMEM9, PGAP3, GATC, CLDN15, NECAB2, CYTH2, CCDC57, CDRT15, SORD, STIM1, ABHD12, GLIPR2, LCLAT1, ACOT13, ZNF320, LMCD1, NCAN, MICAL1, SLFN12, ZFYVE28, EFHD1, ZNHIT3, KANSL2, PRPSAP2, LEPR, NELL2, TMED8, KCNMB1, SHPK, LRPAP1, IGFLR1, FLT4, LBH, CD151, GSTZ1, COLGALT1, PTER, NGDN, NIPAL3, ZNF559, TAP2, PRSS55, TPM2, ARL16, NGRN, UQCC6, NAPG, RIN2, PKDCC, ENDOD1, TMEM128, ATP5F1B, TTC32, HAUS2, VAMP1, HOOK2, GPC1, IFT70B, PIM3, PAPSS1, ZNF718, DDX20, LHFPL6, TLCD3B, LRRC69, BKGD, C18orf54, ZNF417, TIMM23B, EXOC4, PKDREJ, MRPL40, GALNT3, SNX5, FIBP, CAPN2, TSPAN15, ADAT1, SCN2A, ZSCAN12, VRK3, H4C6, RGL4, RASGEF1B, SMC2, P2RY1, PNMA8A, GPR108, WASF3, PUDP, KHNYN, ATRAID, B3GLCT, ZP3, RAPGEF3, HSDL2, ENGASE, C5orf63, LHPP, P2RX4, USP36, POLE3, JAG2, LANCL3, SLC35G6, PIANP, RNASEL, EXT2, DDA1, SDSL, SLC1A1, UQCC1, JAG1, MIS12, IL27RA, KIF6, CLDN4, ACSS1, ONECUT2, RCAN1, SLC30A10, AGAP9, FTCD, MTCH2, IFI27L1, OAF, PYROXD2, CCDC14, ARTN, ARRDC1, TMEM38B, DDX10, KLHDC7A, STAT4, ATP6V1D, TRHR, CARD14, NDUFS5, PDGFRL, EPHX4, PLCG2, CEMIP, POMT2, FBLN7, YDJC, SRGAP2C, SLC25A16, L3HYPDH, ARV1, TBC1D8B, DPH3, LMF1, ULBP2, MCCC2, CLDN18, SYT3, SLC25A41, AGT, SULT1C4, RAB29, WDSUB1, PRKAR1B, ALG1, METTL4, MRPL19, MUC20, CHMP7, GNPDA2, NECTIN1, BET1L, C1QTNF6, TEF, CKMT1A, ZBTB7A, ARHGDIG, STEAP2, PIGZ, STMP1, ZNF69, METTL2B, ZNF503, NIPSNAP2, ZDHHC5, TLCD3A, GSTM3, TMEM177, SIRT5, EMC4, SERF1B, DNAJC8, CDT1, NDUFAF2, GRAMD4, ZNF141, CABCOCO1, DNA2, TAF13, DISP2, TSBP1, MED20, TRAPPC4, SLC37A2, CHST8, CEBPZ, TIMM10, TERF2, TMEM26, LRRTM3, SF3B3, SLC13A4, GATD3, PLEKHG3, LRFN1, PRKCE, SHTN1, HECTD4, PPA1, CDHR2, USP40, TMEM59, EMC9, CLBA1, PGAP6, KRI1, FEZ2, PAAF1, SURF1, RAD21, CLK4, SLC41A2, CCDC32, PACS1, SRD5A1, GABRQ, ACCS, SPDYE15, IL17RB, KYAT3, RPS26, S100A11, PIDD1, SLC2A5, ADAP2, FAHD1, IL17RA, CCDC122, GTF2H5, STXBP4, LPAR4, ST6GALNAC2, TDP1, LILRA6, CD46, MRAP2, PEX11G, SLC39A11, MAPKAPK5, ARMCX2, HES4, MTG2, FAAP20, TUBA1C, IL2RB, UBE3B, ZNF124, CNR1, CTTNBP2, CARNMT1, UBXN11, WRN, KCNH1, MAPK13, DZIP1L, ITPRIP, HSD17B4, MASTL, CIB2, BBS2, ATP7B, CCNDBP1, CDK10, AMACR, CCT3, DAB1, SLC18A1, ALDH8A1, UMPS, RPS6KB2, DEMA1, C5AR1, TMPRSS5, EIF4EBP3, PLSCR2, TMEM14C, NUP88, FBLL1, SCO1, MORN4, CFAP44, WDR6, RBCK1, NKAIN4, ZNF600, SAR1A, ABCA12, TNXB, CFAP300, PRB4, WDR11, CHST15, HSPG2, PSMB5, MBTPS1, ATP8B3, IQGAP1, TTLL4, GRTP1, TSGA10, ATP2C2, BBS9, TMEM18, SNRNP40, GRIK4, DNAH9, SIRT3, BCL7A, ANKRD9, CSMD1, UGT2B7, PCOLCE2, ERVK3-1, CHAT, SEPSECS, MPI, PEX11A, TACR2, SEC14L1, CNTN4, PTPN7, KAT8, FCGBP, CKLF-CMTM1, KCTD2, CCDC102A, MMP24OS, S100A13, PIGP, CASP8, SULT2B1, PAX8, PDXDC1, CORO7, TRIM5, LIAT1, MED28, ACSS3, ATIC, ATPSCKMT, MAN2B2, FLNB, CLCN4, SMDT1, NAA38, DNAJC22, BEGAIN, GCFC2, CCDC127, PRKAA2, C1orf174, PDHB, TTC23, PUS10, ARPIN-AP3S2, TAS2R20, BIRC7, SHF, DDO, CLU, GNL3L, DCTN4, GOT2, ETHE1, SPATA1, DSC2, TMEM39A, ZNF605, MTHFD1L, SMIM10L2A, SHROOM2, PRORP, LIX1, ART5, QRSL1, NFKBIB, RMDN1, IQCB1, PEX10, TENM1, VPS28, ADCK5, DIS3L, NMB, CXCR6, ZNF880, METTL27, LGMN, RAB39B, CYP4V2, NEK9, DUOX1, AQR, ZNF260, RAD52, CFAP251, PEBP1, GLUD2, DNAJA3, PGGHG, SPDYE14, ARMC1, REEP1, MRPL14, GP6, HEMK1, BORCS7, PRELID3B, CNN2, RAMP1, SLC7A9, FGFR4, PPIL3, NSUN4, LIN7A, CRHR2, SNX16, ARNT, KCTD20, TTC34, ERICH1, LYRM9, NTAQ1, WDR31, SLIT1, YTHDC2, SIRPB1, TTC5, SERPINB10, ZNF334, ADA, STN1, LRCH4, PCGF3, CCPG1, TAF1B, IRAK3, LYSMD4, RBM39, PDK3, GLB1, ZNF548, NPIPB8, NEMP2, ENTREP2, AP1G2

Column: media-11.xlsx-A_Vehicle-gene_name
Caption: number of eQTL pairs = 2,025 Vehicle; 2,075 WNT3A; 1,961 CHIR (Fig. 3C–D, tables S10–**11**)
Genes (1506): ZNF669, KCNU1, AMIGO1, MPPE1, CSMD1, CNOT9, ERVK3-1, CLDN12, FANCA, FAM114A1, MUL1, ZNF223, FAM3A, ETFDH, TMEM59, SPDYE15, AMACR, RGPD8, AP1G2, RNF166, KNSTRN, PIM3, MSH3, ATP8B3, ZNF268, CXCL16, TMEM128, CYP2D6, TSEN2, PIDD1, NUDT13, MEGF11, SLC26A1, TBX15, RIT1, NDUFAF2, MAPK3, LSM6, MT1E, ATPSCKMT, SPRYD3, ZFHX3, ROPN1B, MTHFD1, MOSPD2, EPHB2, CCDC175, NELL2, VPS28, CAT, ARTN, CPT1C, ZNF124, ARNT, ATP5F1B, MBTPS1, LARS2, ITGB3BP, ULBP2, GYG1, ZDHHC15, LARS1, PYROXD2, SCFD2, TMEM177, GPR158, ALKBH3, SLC25A41, LCLAT1, TEP1, DDX20, PTMS, CLN8, CD151, CCDC184, NTPCR, PPIE, ST7L, PEBP1, INPP4B, IL17RD, CRTAP, STIM1, MLC1, ZNF132, CNKSR3, NMB, GP6, PWP2, UBE3B, ZNF548, VAPB, PSTPIP2, IL17RA, COL5A3, BIRC7, DPYSL4, MPP2, OSGEP, ERAP2, MAPKAPK5, TUBA1C, ZMYND15, CYTH2, DNTTIP1, PNPLA7, FASTKD4, C5AR1, RBM6, LRFN1, HEXD, CKMT1B, CLHC1, TACR2, PRORP, PEX11A, RDM1, CIRSR, COA7, TRPM7, LGR4, UPP1, TLCD5, MTCH2, CFAP300, ZNF253, TMEM98, DECR2, BRK1, HEATR3, FBXL3, DHRS7, SMC2, MICAL1, SHROOM2, ARMC10, DOCK9, PCNX1, ZSWIM5, NIPSNAP3A, ARR3, PRH1, DMAP1, SLFN12, ADGRG3, PRDX5, DEMA1, MTG2, CHMP3, TXNRD3, LRRIQ3, FYB2, ZNF526, SLC35C1, DNAJC22, LHFPL5, MTCH1, SLC35F3, SCAMP5, OGFOD3, CCDC122, KLF15, MUC20, DLD, GNL3L, RPAP1, HFM1, ULBP3, CROCC, THAP5, C6orf62, GTF2H5, CCDC171, GUF1, PTGIS, CTTNBP2, LILRB3, CCDC163, NSA2, PUS10, SRR, SYCE3, ZNF493, PAPSS1, LIAT1, NAPEPLD, SMAD9, SLC1A6, CD46, GNAL, NME1-NME2, P3H3, IFT46, BTN2A2, BST2, ZNF417, SLC16A13, MRPL39, ADAM15, ABCC8, MAN2B1, ADAP2, ADA, ADCK5, ABCA3, PIGB, ATIC, SNX22, CLBA1, GABRA2, NIPSNAP2, REEP1, AHI1, ARL3, H4C2, DARS2, FRAT1, POMT2, SLC41A2, ZNF507, BAG5, POLR1D, MAPT, SPMAP2L, TSPAN7, OSBPL3, PTER, SNX16, SURF1, ASCL5, MORN4, TMEM187, CCDC57, TSBP1, P2RY1, FUCA2, NAAA, ZNF763, DPH3, ITPA, GAB2, RCAN1, SND1, ADH4, PIN4, TBC1D3L, ERBB3, ZNF696, CLTRN, P2RX6, RMI2, ZNF304, CHURC1, C4orf54, THNSL2, ZNF682, CYRIA, GTF2H2, ZNF425, ETHE1, HAUS2, MRPL51, ZNF718, NPIPB8, RGL4, MTUS1, GFM1, IQCB1, TAS2R20, THBS2, PLEKHG3, SLC30A5, CMTM1, RASGEF1B, CEP162, SNX32, PLEKHA1, MFAP3L, ZNF232, FAM194C, CDO1, XAB2, RPL36AL, ZNF83, NPR2, KRABD5, SRP72, F8A1, GPR161, DDO, WDSUB1, ECT2L, P2RX4, METTL27, ANKRD24, SLC7A9, DDTL, TMEM26, RBM18, PRIMPOL, MED25, RIPPLY2, SLC9A3, HSPG2, TPGS2, SLC25A51, ZDHHC5, GPR173, GRTP1, ATP10D, YTHDC2, HOOK2, SLC38A7, RRH, TRMT61B, WFIKKN1, SLC35A5, TSPAN10, IRAK1BP1, AQR, MC1R, NEMP2, SHF, GSTZ1, NSUN4, COG4, ARL6IP5, ZNF676, PIMREG, QSOX2, METTL4, ZNF793, LYSMD4, NECTIN1, CFAP251, NRCAM, SNRNP25, TMEM17, ITIH4, TLCD3B, BCAS1, IL17RB, KCNJ6, UGGT2, S100A16, KCNH1, MTRF1L, WIPI1, SETDB2, PCDHGA6, GPATCH2L, STAT4, STMP1, PCDHB11, PGM2, INVS, BKGD, SLC60A2, AFG2B, TMEM230, NDUFA10, SPDYE14, SLC25A15, FEZ2, BLVRB, ERO1B, AXIN1, GLB1, RPL12, NT5C3B, ERV3-1, LRRC37A2, CHRNA5, TAS2R43, HPCA, CDC7, DNAH5, MMACHC, WASF1, CYB5R3, PCDHA11, WDR18, CAMLG, EIF2AK1, CARD14, ERCC2, DNAJA3, ZFP30, CPT1B, ARPC5L, NPIPA5, TOMM7, IRAK3, MDH2, CLEC2D, PIK3C3, KCNK10, HRNR, CEP135, TENT4B, SLC51A, TAP2, ARPIN-AP3S2, ZNF675, CHL1, RBM47, STRN, ANXA5, RAD51C, NACAD, GCFC2, PTGR1, PCMTD1, MECR, CREG1, CCT3, ZFAND2A, NFKBIB, MCFD2, ZNF320, ZNF260, KIF6, COLEC11, BBS2, CDC42EP5, WDR31, SLC19A3, BMAL1, LANCL3, DZIP1, ACTR1A, ANAPC13, KANSL2, C8orf88, SPA17, SLC37A4, SUSD2, RGS14, DHFR, OGFOD2, TRMT2B, ZSCAN12, NUP42, LINS1, AGA, NHLRC2, PGGHG, SLC22A5, C5orf63, ZNF229, SIRPB1, MAPDA, PTPN7, PSMD5, DCTN4, PLSCR2, GSTM4, NDUFA6, RCBTB1, FBXO7, XKR9, TMOD3, RITA1, NGDN, TSC22D4, WRAP73, TSPAN11, HPR, IQCN, PCCB, SPAG1, RAD52, F8A2, SERF1B, SLC2A5, CCPG1, MAML2, BEGAIN, LMCD1, THEM4, PIGZ, ZNF514, TOGARAM2, CLPP, MZT2A, KLRB1, PDCD6, CDIP1, PAAF1, CCN2, SLC35A4, RNASEH2C, MRPL23, PGAP3, NRBP1, TMEM39A, ALDH1L1, TRIP4, H6PD, CLN5, MRPL28, ENTPD1, TMEM38B, DNA2, FHAD1, MIS12, BBS9, LRCH4, ASPHD2, C12orf57, ENDOD1, NDUFAF4, TCTN2, THSD1, ATP1B1, SLC15A4, DNAJC18, CCDC40, UTP18, LHPP, ATRAID, CPNE1, SULT2B1, ANKRD9, PCOLCE2, ERC2, KTN1, NEK9, SIRAL2, CPSF2, C2orf72, FDXACB1, CAB39L, SYN3, LIN7A, MAP7D2, NUDT14, NPIPA8, CCDC14, TSPAN15, UGT2B7, NMRK1, NAA38, GRK3, DDX10, EIF3C, DNAJB4, CDRT15, ATG10, AK9, CDHR5, ZNF391, SH2D1B, FBXO39, DZIP1L, TAFA1, TAS2R19, ALDH7A1, INTS1, ESCO1, RAET1E, TAF13, FHOD3, SRGAP2C, OGDHL, MRPS21, SETD9, CCDC74A, LILRA6, PCDHA9, STARD3, CCHCR1, LYG2, OAS3, GLUD2, ZNF500, APOBEC3F, ENGASE, PPIL2, MRPS7, SLC25A43, PCGF3, GRIN3B, GRHPR, TAF1B, TMEM243, LMF1, FBLL1, STK36, PCDHB8, HYAL3, STARD7, ZFYVE28, NPAS2, ATP6V1E2, SFXN4, QRSL1, DNAH9, STEAP2, TMEM80, SNX5, C1orf50, RFT1, COA6, NECTIN3, TMEM18, SPSB2, NGRN, PM20D2, MRPL40, VAMP1, FAM227A, LYNX1, TBKBP1, RGPD5, SEC61A2, PTK6, ATP6V0E2, ABHD6, CRHR2, MRPL30, CKMT1A, CAPN2, PPCDC, EXOC4, CCDC7, KANSL1, DDX51, SH2D1A, CKLF-CMTM1, SKIC3, SAP130, MED20, RAET1G, MRPL42, LDAF1, PDHB, SCN4B, ARHGAP27, TRIM66, ADAM32, HLA-F, KCNIP1, RAB17, CRYBB2, ACSS3, ZNF334, B3GLCT, MED28, IP6K2, BEND6, SESTD1, TTC34, GNPDA2, EVI5, ASB12, POMZP3, ENTREP2, MASTL, SMDT1, MED21, SLC24A2, TMED5, PNMA8A, SUSD1, ATP6V1D, FBLN7, CNR1, MICA, SRP14, STUM, SCML1, LY6G5C, ZNF600, CHN1, LRRC23, POLR1A, PARP9, FAT2, IFFO2, ALG11, GOT2, FAIM2, COLGALT1, NAPRT, B3GNT7, ZNF554, ARMC1, IFIH1, NT5M, IQGAP1, SLFN5, ATF6B, SVBP, DCAF4, ACP6, SOD2, PXDNL, C2CD4A, TCTN3, SCP2, CPSF1, KCNMB1, TRIM37, NOTCH2NLR, GLIPR2, VIRMA, ASNSD1, ZNF623, MGST2, KIAA1755, TRIM5, NAA80, DNPH1, H4C8, GFOD2, TYMP, DNAH7, CMTM3, TAS2R31, SORBS2, HSD17B4, SEPTIN2, CASP9, PRPSAP2, NECAB2, GATC, RIN2, OSBP2, WDR91, LEPROT, KDSR, PSMB9, CIAO3, SPIRE2, TBC1D5, EMC4, HADHB, RPS23, CHAT, MCF2L2, LGALS1, PNP, RBM23, GPX2, NAT8, SETD3, ZNF469, PAX8, LIPT1, HES4, HSDL2, ATP10A, RPS18, TIMCC, KDELR2, LTBP1, ADPGK, EIF2A, TMEM9, PRKCE, LDAH, NDUFAF1, RSAD1, NUP88, PEX6, PCSK1N, AKIRIN1, NBPF26, CDHR2, NR2E3, CCDC18, TMBIM4, TCEANC, ZNF808, CDH8, LDB3, GMIP, UBXN2B, ACYP2, NPIPB13, SLIT1, UQCC6, ADPRM, ATP7B, GDAP1, RAD21, AHR, JAG2, IFT122, SMIM3, MCCC2, GRAMD4, TRAPPC4, SLC24A1, LGMN, MTHFS, MTRR, TMPRSS11D, PRSS55, IFI27L1, GCDH, PRB4, SPDYE5, SCO1, DRC8, TBC1D32, MPI, SPINK2, PLEKHA7, VTI1B, NIPAL3, MRAP2, CHST8, RHPN2, LBH, ZSCAN1, NCK2, H1-3, PPP1R14C, FLYWCH1, RBM44, ASAH2, MYRFL, NQO2, CYP4F11, CLK4, APIP, FAAP20, SLC1A1, SDSL, BCL7A, GOLGA8O, YBEY, ACBD6, RMDN1, ZNF605, TNFRSF17, THY1, GNRHR, DSC2, FLNB, SNRK, ZNF107, DUOX1, CYP2E1, PDGFRL, NT5C1A, ITPRIP, ZDHHC7, MBIP, EFHD1, ZNF257, AHSA1, SYT14, GABRB2, HEMK1, EMC1, RBM15B, SLC36A1, CHST15, SLC45A1, CCNB2, SHPK, WASF3, SHTN1, ZNF100, PACS1, EXT2, GPSM2, ARV1, CCDC126, SAP25, HEBP2, CLDN4, RBM39, MAP3K6, PDHX, DCAF16, KYAT3, NEFH, POLD4, INO80B, TDP1, HIBCH, HDGFL3, ZNF25, MICB, PDE2A, DYNC2I1, KCNJ12, EXOC3, ZNF483, LRPAP1, PERP, PGAP6, TUBGCP2, TECTB, KCNN3, OTUD3, METTL2B, IL17RC, EFCAB13, L3HYPDH, MYLK4, C9orf72, TNN, ZSCAN21, IGFBP4, GAL3ST2, FECH, VN1R1, NPIPB11, GPR156, GPR180, PROM1, SLC5A6, TAS2R14, CLCN5, AKNAD1, MYO15A, MMUT, DDT, NCKIPSD, NPRL3, TRAPPC2, CFAP126, ZP3, ZNF10, ALDOC, PHKA1, RBL2, UBA6, UPK1B, RHCG, SGSM2, STXBP4, SPATA6L, PILRA, NUDT2, PCYOX1L, ABHD12, SLC26A7, TES, ACER2, CCR1, LAP3, ABCD1, ZSWIM7, BACE2, NOPCHAP1, DBX2, ERGIC1, ALDH8A1, MTHFD1L, DPYSL2, TBCE, GRIN2A, NOD1, RAB39B, OAF, HAUS4, SNAP29, BET1L, SMIM26, C1R, CNN2, PSMC5, ASF1A, RGR, PEX5, STX3, L1CAM, EFHC2, ZBTB7A, RNF6, FLT4, TOR3A, PKDCC, SLC13A5, ZNF155, LZTR1, TSGA10, MYLK, SLC28A2, KANTR, BPHL, VRK3, DUS3L, RTL10, SLC35E4, LRRCC1, ZNF117, HPF1, TNFRSF13C, PPDPF, PNKD, ZNF34, TRHR, ART5, TMEM14C, RPS6KB2, LRRTM3, ELAC2, HLA-G, ST6GAL1, USP36, RNF19A, ABCA12, SOHLH2, NME6, CAST, CTC1, ALG1, UQCC1, CC2D2B, GSTT2B, CASP8, TRIOBP, HGH1, EBPL, TEF, GRIK4, NOMO3, NTAQ1, CARS2, U2AF1L4, SYTL2, RNF38, KCTD20, XRRA1, TSPYL4, CCDC34, TMPRSS7, MYO5C, CHMP7, SLC25A39, ZNF736, MAP6D1, ATP2C2, ZNF283, SIRT5, TAF1A, EIF3CL, CRYZ, CNTN4, AP3M2, SMARCE1, LONP2, ACSS1, SYT3, SLC18A1, ZNF525, GALM, KHNYN, ADH5, P4HTM, C2CD4B, PSMB5, CISD1, TIMM23B, CGREF1, ZNHIT3, C1orf174, AP4B1, DCAKD, STAMBPL1, FTCD, GNG12, GCNT2, ZNF71, CCDC127, TTLL4, FNTA, TOX2, TMEM170A, DSCAM, KBTBD7, NDUFS5, LRRC69, PIGP, WDR11, PM20D1, PDK3, APTX, RTP5, SMIM10L2A, GTF2H2C, XRCC1, PEX11G, MRPS9, ARRDC1, SH3PXD2B, TMEM232, SULT1C4, PPIL3, SCG5, STAP2, C1QTNF6, BCLAF3, CA12, TP73, ACOX1, CXCR6, TRPM8, HEPHL1, LCA5L, NSD2, GSTM1, MOB3C, MTPAP, GLG1, IFI27L2, TTC12, AP4M1, RPS26, DISP2, BTBD2, FARP2, MATN2, SCN2A, SHROOM4, DDA1, CATSPER2, WDR6, CENPU, RAB15, CHST9, KCTD2, SHC2, NADSYN1, XAF1, ING5, H4C6, POP5, MTG1, NEB, SLC13A4, NTF3, LRRC19, STK31, LIX1, SHISA4, MXRA7, ST6GALNAC2, RGS5, FAM221A, SAXO2, POLR1H, FLOT1, SAR1A, STX17, NKAIN4, BORCS7, SEMA3A, ACVR2A, NPIPB12, PIP4K2A, LHFPL6, GET1, CDS2, ADH1A, ONECUT2, MRPL14, SPATA1, PLCG2, SELENOF, CCDC102A, SLC35F5, PDXDC1, RABEP1, EXOSC6, TTC27, FTSJ3, LRP4, RTL8A, PPA1, RWDD2A, CIB2, SPATA20, GOLGA8T, PROCA1, ARPC1B, TENM1, NOSTRIN, NARS2, TMTC1, RAB29, TPM2, STYXL1, CKAP2, CADPS, MCCC1, ABCD4, NPIPB6, MISP3, MMP24OS, CABCOCO1, CDK10, ZNG1A, RAMP1, ERICH1, CTSK, MFSD6, MAN2B2, DPYSL5, TBCA, SLC35G6, ZNF141, GALNT3, LOC105379199, TSPAN33, STN1, MEGF9, RPL7L1, ACOT13, YDJC, RAB2B, VARS2, ARL16, FGF1, SLC37A2, MRI1, PPFIA2, CAVIN1, FADS1, NLRP2, SGIP1, UMPS, KLHDC7A, HS3ST5, LPAR4, HAPLN3, SLC39A11, CEMIP, PNCK, SLC30A10, FCGBP, PTGR2, S100A13, CEBPZ, ERAP1, ARPC2, AHCY, SRD5A1, CCNDBP1, NKAIN3, MEGF10, TPST2, GATD3, MTIF3, MAPK13, ARHGDIG, TBC1D8B, RNASEL, HID1, CLDN18, RPL17-C18orf32, ULK4, DNAJC8, TMPRSS11A, C18orf54, TNXB, ZNF415, TMEM220, GABRQ, DAG1, TMED8, RHPN1, ZSCAN23, WDR86, ANKRD18A, DIS3L, SIGIRR, RCVRN, IFITM3, AKAP3, PLPP2, EFHB, MRPL19, ACTR8, SLC25A16, SLC26A11, HPCAL4, KCNK12, UBXN11, SPATA12, KAT8, RIBC2, GLIPR1L2, CYP4V2, LACTB, PRKAA2, SRA1, GPR108, SMU1, ARAP1, ARMCX2, C1QTNF12, ARL17A, ATG7, PTAFR, SEC14L1, DHX58, HYCC1, TLCD3A, RAB9B, PHPT1, FIBP, GAA, LRRC37A, PUDP, AMH, DDX3X, ADAT1, NSUN6, SPATA6, SDHA, TMEM116, ZNF568, TIMM10, ZNF880, SIRT3, WASHC3, GPC1, STK39, ABCB4, PILRB, RBCK1, RBBP9, PKDREJ, GRK4, CNTLN, LYRM9, UBR7, FAH, C11orf87, TMLHE, SORD, ZNF69, FPGT, AGT, GRPEL1, PRKAR1B, SIPA1, CNTNAP3, ITGA6, GRAMD1C, MRPS10, SORCS1, MYO1B, IL2RB, CCDC154, PEX10, CFAP44, DDX11, MTA3, CNMD, SEPSECS, NPIPB9, FGFR4, HACD3, MRPL43, EMC9, TIPRL, USP17L2, POLI, USP18, CCDC25, COG6, OMA1, RNH1, EPHX4, NMRAL1, DRAXIN, AGAP9, STK32C, APOL4, COL16A1, NOM1, C19orf53, ZNF534, C12orf43, TMEM218, LONRF1, SERPINB10, CLCN4, AP3B2, CARNMT1, SNRNP40, USP40, CLDN15, FAHD1, TTC23, ZNF266, TTC5, KIAA0825, APMAP, GLE1, KRI1, BAK1, DNAJC12, MMP23B, CCDC32, FBXO28, TTC32, AQP11, OTUB2, CLU, CDT1, NAPG, NCAN, GSTM3, FPGT-TNNI3K, ANKRD54, ERVV-1, RBM43, PTCD1, UFSP2, MFGE8, ZSCAN26, SLC2A11, TYW1B, CFAP263, TBC1D7, GOLGA6L10, PRELID3B, VAT1L, CASP7, RAPGEF3, ACCS, HDDC2, IHO1, NBPF3, EIF4EBP3, ZNF484, FAM135B, WRN, IL27RA, DAB1, LRWD1, MANBAL, HELB, ST8SIA3, RPL29, DRD2, HLA-A, ALS2, TMED4, KHK, SLC5A9, S100A11, NAA16, IFT38, RWDD2B, HECTD4, FOXRED1, CORO7, ATP23, TK2, PRKD2, CSGALNACT2, PXDN, POLE4, ELP5, SCAPER, PTPRO, TMPRSS5, IGFLR1, ZNF419, DPY19L2, SF3B3, LEPR, ATP8A2, TARS2, CEP250, PGM1, NNT, A3GALT2, CCDC82, MAEL, PNRC2, PCBP3, POLE3, JAG1, ZNRF2, TERF2, ASB16, PIANP, GSTP1, A1BG, PCDHA13, NUDT15, SNRPD2, NAGA, ZNF503, PIR, SLC18A3, AS3MT, POFUT3, TIGD6, SMKR1, FHOD1, GSN, WBP2NL, ZNF559
